Source: Rummagene, which extracts columns of genes from supplementary tables. Genes are given as human symbols even where the study used another organism, and not in the table's order.

Genes (21): ALKBH5, ATP2B4, CCDC69, DNM1L, DUSP3, GAPDH, KRT20, LAMA5, LITAF, MDK, NEDD4L, NPNT, PCDH7, PCSK7, PHF20, PLIN3, QSOX1, SAMD4A, SLC35A3, SPTLC2, TGFB1I1
Column: CTM2-12-e940-s004.docx-0-Gene
Caption: RT‐qPCR was performed, as previously described. 13 The primer sequences are listed in Table **S1**  Table S1 The primer sequences of genesTable S2 The sequences of the wild type and m6A sites mutated PHF20  Click here for additional data file

Paper: PMC9386323
